Gene lists read by software from the paper's tables and supplementary files (Rummagene). Names were converted to human gene symbols, whatever the organism studied; row order is not kept.

Genes (14): ADAM12, BCAT1, CLEC3B, COL5A2, COQ8A, DAPK2, FAAH, FDFT1, GFPT1, NENF, PIK3C2A, SLC22A4, TNXB, YWHAG
Column: tvst-14-10-38.nxml-Table_2-ID

Genes (20): ACP2, ADAM12, BCAT1, BLK, CALCRL, CLEC3B, COL5A2, COQ8A, DAPK2, FAAH, FDFT1, GFPT1, HLA-C, NENF, NR1H3, PIK3C2A, PLA2G4B, SLC22A4, TNXB, YWHAG
Column: tvst-14-10-38_s001.xlsx-Table_S2-id

Paper: PMC12584030
